Paper: PMC12205280
Gene lists read by software from the paper's tables and supplementary files (Rummagene). Names were converted to human gene symbols, whatever the organism studied; row order is not kept.

Column: PMIC-25-e202400279-s002.xlsx-S4-Protease
Genes (12): BMP1 CTSK GZMB KLK6 MMP1 MMP10 MMP13 MMP14 MMP2 MMP25 MMP8 MMP9
